Paper: PMC7170294
Source: Rummagene, which extracts columns of genes from supplementary tables. Genes are given as human symbols even where the study used another organism, and not in the table's order.

Column: pbio.3000664.s011.xlsx-YTHDF2_targets_188-Table_S4_Expression_levels_of_phase-specific_genes
Caption: post release in the absence of YTHDF2, compared with the 515 nontargets (Fig 2D) (**S4 Table**)  Expression levels of phase-specific genes.(XLSX)  Click here for additional data file
Genes (188): DR1 IFNAR1 SLC38A2 YY1 PHIP DCUN1D3 FAN1 TMED7 ATXN1L DHX8 KANK2 NDE1 USP6NL SAP30BP CDKN1B ZNHIT2 GTSE1 DEXI CEP350 GOT1 CDC27 MRPS2 BMP2 KBTBD2 ATF7IP LARP1 SEC62 GATA2 E2F2 PPP2R2A USP1 TAB2 TOB2 HCFC1 PABIR1 EIF2A MIS18BP1 TUBA4A MID1 BLM CDCA5 RBBP8 TSC22D1 FZR1 HSPA1L VANGL1 HJURP OPN3 SLC39A10 DNAJC3 NFIA AKAP13 AGPAT3 ATL2 CHAF1A KCTD2 KIFC1 DCAF16 FADD HSPA13 NR3C1 CYTH3 SPAG5 INPP5K RUNX1 GTF3C4 GPSM2 FOXM1 FEN1 TMCC1 NFIC OSGIN2 SACK1D PPP1R10 SLC25A36 APEX2 USP4 MAN1A2 COQ9 ZNF24 SDC1 FOXK2 TULP4 PPP2CA RMI2 CDC42EP1 CDKN2AIP NCOA5 CCNF DYNLL1 NIPBL UBL3 MGAT2 TUBB2A DNAJB9 YWHAH NAB1 CFLAR MBD4 SS18 MTCL2 SAPCD2 ZNF217 STIL DENND11 AFAP1 PTP4A1 GAS2L3 RRP1 TIPE1 CCDC88A USP53 LRIF1 CDKL5 QRICH1 SV2B GABPB1 SPIN4 CSGALNACT1 TSKU ORC1 CDKN2C FLAD1 CDC25A ZWINT DONSON FAM111B NUFIP2 CENPF WIPF2 ADAMTS1 MSL1 CASP8AP2 TUBB4B GINS3 H2BC21 FYN RCCD1 E2F8 ZBED5 ANTXR1 DNAJB1 LMO4 H2AX CDR2 SPIN3 CCDC14 RCAN1 MNX1 ARMC1 CREBRF DUSP4 KLF9 BTBD3 ZNFX1 GDF15 AURKA PSEN1 LNPEP BIVM SP1 MEPCE CDCA2 ANKRD10 GAS1 FEM1B RERE ZFX KLF6 MBOAT1 TFAP2A ZNF281 MET POLD3 GRPEL1 ASXL1 FRS2 NFE2L2 ZNF276 CREBZF MKI67 PCF11 NNMT TMCO4 BORA DSP NPAT PRPSAP1

Column: pbio.3000664.s011.xlsx-Non-targets_515-Table_S4_Expression_levels_of_phase-specific_genes
Caption: post release in the absence of YTHDF2, compared with the 515 nontargets (Fig 2D) (**S4 Table**)  Expression levels of phase-specific genes.(XLSX)  Click here for additional data file
Genes (493): HIPK2 RNF113A RNPC3 TMPO MITF ABCC2 GNB1 DLGAP5 CDC7 PIMREG ORC3 CAPS RUMY2 B4GALT1 LBR HMG20B TAF15 KIF14 RHOBTB3 HSD17B11 PCED1A OIT3 FANCD2 DNAJC6 RBM8A TRMT2A KIF2C ELP3 CENPE HELLS ASPHD2 CDKN2D H2AC6 WDR76 PIF1 CBX3 OSBPL6 AGFG1 MDC1 TTK RRM2 GSE1 RAD51AP1 SRSF3 STAT1 CDC6 FRZB CPNE8 TXNDC9 GRK6 CDCA3 HSPA2 TUBB ARL6IP1 CPLANE1 SLC44A2 ILF2 HLA-DRA RCBTB2 TMEM132A PANK2 DNAJB4 ANP32B IVNS1ABP MAP3K2 USP13 TMEM243 UBXN11 IFIT1 MCM5 RSRC2 RAD18 HMMR PSMD11 PASK FANCG EBI3 PPP6R3 ENTREP3 RNF141 CCNE2 POGLUT2 CASP2 SMC4 CTSD POC1A BBS2 PTPN9 PSMG3 DHFR KNSTRN ME3 UHRF1 HMGB2 PLCXD1 CNIH4 CKAP2L CFD BRCA1 LYRM7 PLK2 CCDC150 CHEK2 BUB1 CDK20 TYSND1 ATAD2 E2F1 RASGEF1A ANKRD18A DNAJA1 CCND1 NOS1 SH3GL2 KIF23 ZNF587 WWC1 DNAH11 FGA SERPINB3 SAP30 ADAM22 PSRC1 ECT2 DET1 TIPIN VPS72 CDC42 MLLT6 SLC25A27 TCERG1 MRPS18B MASTL ARHGAP11B BCLAF1 ACAP3 PCNA SLC17A2 LMBRD2 NUP160 FAM110A NMB MTPN NUP35 CCSAP SMARCB1 CEP20 PNN CTR9 HRAS RHNO1 BUB1B H4C2 TPX2 ACD SHCBP1 PHTF1 AOC3 SRGAP2C CDKN3 TTF2 COL7A1 CKS1B RANGAP1 EIF4EBP2 HMGCR BRD7 UBE2D3 CCDC90B SMTN RFC4 CXCL14 G2E3 NEK2 RPA2 KCTD9 H2AC17 NASP PAK1IP1 SLBP STK17B ZNF414 TOMM34 KLHDC9 GOLGA8A ESPL1 TXNRD1 BMI1 JADE2 KATNA1 CDCA8 RECQL4 ANP32E SVIP PLIN3 SELENON PLK1 LNP1 ENTPD5 CDK1 MAD2L1 CENATAC PRIM1 ARGLU1 KIF20B MED31 DNAJB6 BTNL9 ANLN C6 CCNB2 TTC31 MELK MYCBP2 TOP1 NUSAP1 DSCC1 MZT1 AOC2 MORF4L2 FXR1 ARHGEF39 E2F5 INTS7 SNUPN CCDC180 TUBA1A ARHGAP42 CCNA2 MCM8 H1-0 EXO1 CIP2A CWC15 CENPU RRM1 DMXL2 TYMS SHC1 HSPB8 ANKRD36 CCN4 ESCO2 PRIM2 HP1BP3 H4C8 PTMS TTC38 SPTBN1 MAPK13 ABCC5 WSB1 TROAP ASIP KDM4A HOXB4 PCLAF CKAP5 SORL1 RAD21 GLI1 TLE3 CLSPN ABHD10 NCS1 CERS6 MUC1 ARHGAP19 NUF2 TSG101 MRI1 ZMYM1 NUDT4 DKC1 NUP37 CBX5 HPS4 ADM5 BUB3 CEP55 CKS2 VPS37C ZNF521 CEP70 HIF1A MSH2 SKP2 ACYP1 KATNBL1 EZH2 ZCCHC10 DIS3 UBE2T PTGER3 KIAA0586 TRIP13 UACA DTL RGS3 MCM6 SFPQ GAS6 HORMAD1 RAD51C ZC3HC1 GCLM CNTROB DCP1A TIMP1 ZSCAN5A GSPT1 ASF1B CDC25C KPNA2 ABCA5 CDC25B TFF3 WDR62 CENPM BIRC5 PHTF2 KIFC2 GMNN PMS1 SRSF5 EFHC1 SINHCAF KIF5B OLR1 SKA3 HINT3 RAD51 DEPDC1B PBK ODF2 TRA2A HAUS8 SRD5A1 PPP1R2 SSR3 NCAPD3 INSM1 AURKB RAN CDK7 ANKRD36C UNG IDO1 CHAF1B NCOA3 CDH24 PDXP USP16 LUC7L3 PRR11 NUDCD2 TGIF1 NSUN5 HMGB3 INSIG2 RNF126 RNPS1 FBXL20 ZRANB2 NEIL3 TNPO1 H2AC25 VCL DEPDC1 STAT5B VTA1 ADH4 HSPA8 CRYBA1 DEPDC7 MCM4 LMNA AMD1 VPS25 DNA2 PLAG1 SPDL1 NUCKS1 LPP PTTG1 CDC45 TNPO2 CFAP90 PTAR1 THRAP3 DCTN6 NKTR TOPBP1 CNN2 LARP7 POLQ OSER1 AKIRIN2 PKMYT1 CENPL MND1 NSUN3 LTBP3 TMEM138 GINS2 SCML1 TOP2A RPL13A ZNF367 IFIT2 MAP2K6 TRIM59 PWP1 LYAR TREX1 PRR5-ARHGAP8 C4B BARD1 XPO4 OGT TTLL7 C2orf69 REEP1 AP4B1 HLA-DOA MATN2 LTO1 GADD45A BRIP1 ARHGDIB CYB5R2 JMJD1C CTCF CYTH2 LIPH ZPBP NLRP2 ALKBH1 LRRC17 NDC80 ABCA7 NCAPH SLC35F6 KPNB1 PKNOX1 CALD1 KIF11 TEDC1 KAT2B RAB3A SGCD DZIP3 ESD CAPN7 TRAIP TRIM45 ITPR1 DCAF7 SMARCD1 NUP43 GOLGA8B RFC2 MRPL19 JPT1 SRSF10 KIF22 AP3D1 MNT RAB23 UNC5CL BRD8 TSN AHI1 CDC16 UBE2C PIK3CD KCNC4 NT5DC1 RAD54L NUP98 TUBD1 CDCA7 ADCY6 LIX1L INTS8 KIAA1586 UBR7 CKAP2 H4C3 BIRC2 BAIAP2 SLC22A3 DYNC1LI2
